Paper: PMC7899557
Gene lists read by software from the paper's tables and supplementary files (Rummagene). Names were converted to human gene symbols, whatever the organism studied; row order is not kept.

Column: oncotarget-12-316-s002.xlsx-Supplementary_Table_2-Unnamed_2
Genes (174): B2M KRAS IL10 RAD50 HIP1 GRB2 FASLG RRM1 ETS1 FAS SMARCA4 BRS3 CASP7 PTPN11 FLT1 VEGFA EGFR MYC BIRC2 ADAM9 MMP9 SSH2 SEC31A FGF2 CD274 CASP9 DLC1 CDH13 TGFB1 STAT3 GSK3B SQSTM1 NMB PIK3CD FRMD3 MAPK3 TUSC2 APAF1 COPS5 CASP3 BIRC3 SIRT1 ROBO1 PDGFRB PDGFRA HIF1A NTRK1 MAPK12 MAPK13 EGF ERBB2 KIT MTOR CASP8 VIM MKI67 SERPINI1 PARP1 VEGFD ASCL1 FGFR1 ITGA3 NBN PRKCA LEF1 KDR FN1 TOPBP1 GLI1 CREB1 L1CAM CRTC2 BIRC5 ESRP1 TPM3 KIF5B SPOCK1 PIK3CA TPM4 ALKAL1 GAB2 TRO NKX2-1 NR4A2 TAP2 ATIC INHBA S100A7 FGF1 ALKAL2 STK11 PTN GRIA3 CDH1 NPM1 MMP14 CLTC STRN CD86 CELF1 SERPINB2 FOXO3 MYH9 ZEB1 CD80 HSP90AA1 MMP2 MSN UCHL1 HSP90AB1 ABL1 TAP1 PIK3CG STAT5A MMP19 LCK KLC1 VEGFB SPRR3 TFG PTEN SHC1 CTNNB1 SLIT2 PPARGC1A RNF213 AKT1 BCL2 ING1 TP53 FOS MAPK14 RACK1 CDKN2A TWIST2 USP22 E2F1 JAK2 CTLA4 SNAI1 MMP20 AKT2 EML4 MAPK11 MAP2K1 VEGFC PLCG1 MMP15 SSH3 BAD RASSF1 ERBB3 PDCD1 FHIT PLG TCF4 MDK SSH1 HLA-A ALK MMP23B MAP2K2 MMP7 MAPK1 MRE11 JAK3 MMP16 RASSF8 S100B JUN PTK2 AKT3 RELA RIOX2

Column: oncotarget-12-316-s002.xlsx-Supplementary_Table_4-Supplementary_Table_4_Bibliographical_validation_of_interactions_on_the_predicted_mechanisms_of_action; oncotarget-12-316-s002.xlsx-Supplementary_Table_4-Unnamed_2
Genes (25): JAK2 IGF1R CDH1 JAK3 ERBB2 ALK PTPN11 PLCG1 PIK3CA CTNNB1 MAPK3 FLT3 MAP2K1 KRAS GRB2 GAB2 STAT3 STAT5A PIK3CD SHC1 CASP3 PTK2 MAPK1 EGFR RET
